Paper: PMC8561971
Source: Rummagene, which extracts columns of genes from supplementary tables. Genes are given as human symbols even where the study used another organism, and not in the table's order.

Column: 40104_2021_Article_632.nxml--Group
Caption: growth. In our data, 51 genes were detected that met these two criteria (Table **3**)  Detailed information of DMGs associated with curly fleece formationmon1CLDN8ATG4BVAV3mon24ABCC4TNFRSF19mon48STAMTAF4NCOR2LRRC43TBX3RCC2ASTN2SH3YL1WNT10AGCLCFGFR2DSG1NFATC1SMAD2CDH23FRAS1CORINEREGCLCN5COL4A5MBTPS2ZDHHC13
Genes (27): ABCC4, ASTN2, ATG4B, CDH23, CLCN5, CLDN8, COL4A5, CORIN, DSG1, EREG, FGFR2, FRAS1, GCLC, LRRC43, MBTPS2, NCOR2, NFATC1, RCC2, SH3YL1, SMAD2, STAM, TAF4, TBX3, TNFRSF19, VAV3, WNT10A, ZDHHC13
